Gene lists read by software from the paper's tables and supplementary files (Rummagene). Names were converted to human gene symbols, whatever the organism studied; row order is not kept.

Genes (5): CD28, CD4, CD8A, FAS, LAMP1
Column: mmc1.pdf-2-Antibody_name

Genes (8): CD28, CD4, CD8A, EOMES, FAS, LAMP1, TBX21, TNF
Column: mmc1.pdf-3-Unnamed_0

Genes (10): CADM1, CD14, CD4, CD8A, CLEC9A, IL3RA, IRF4, IRF8, ITGAX, KLRC1
Column: mmc1.pdf-6-Antibody_name

Paper: PMC11994941
